Paper: PMC10234026
Gene lists read by software from the paper's tables and supplementary files (Rummagene). Names were converted to human gene symbols, whatever the organism studied; row order is not kept.

Column: 12974_2023_2774_MOESM4_ESM.xlsx-Sheet1-GENE_SYMBOL
Caption: (GSEA) showed noteworthy enrichment in phagosome pathway (Fig. 2C, genes listed in Additional file **4**)  Additional file 4. Enrichment genes in phagosome pathway from Csf1r+/+ and Csf1r+/— mice
Genes (95): AKT1, AKT2, AKT3, CASP8, CCL3, CCL4, CCL5, CD14, CD40, CD80, CD86, CHUK, CTSK, CXCL10, CXCL11, CXCL9, FADD, FOS, IFNA1, IFNA13, IFNA14, IFNA16, IFNA2, IFNA4, IFNA5, IFNA6, IFNA7, IFNAR1, IFNAR2, IFNB1, IKBKB, IKBKE, IKBKG, IL12A, IL12B, IL1B, IL6, IRAK1, IRAK4, IRF3, IRF5, IRF7, JUN, LBP, LY96, MAP2K1, MAP2K2, MAP2K3, MAP2K4, MAP2K6, MAP2K7, MAP3K7, MAP3K8, MAPK1, MAPK10, MAPK11, MAPK12, MAPK13, MAPK14, MAPK3, MAPK8, MAPK9, MYD88, NFKB1, NFKBIA, PIK3CA, PIK3CB, PIK3CD, PIK3R1, PIK3R2, PIK3R3, RAC1, RELA, RIPK1, SPP1, STAT1, TAB1, TAB2, TBK1, TICAM1, TICAM2, TIRAP, TLR1, TLR2, TLR3, TLR4, TLR5, TLR6, TLR7, TLR8, TLR9, TNF, TOLLIP, TRAF3, TRAF6
